Source: Rummagene, which extracts columns of genes from supplementary tables. Genes are given as human symbols even where the study used another organism, and not in the table's order.

Genes (7): CBX6, DNPH1, FAAH, LAMB2, RCCD1, SLC22A5, SYT11
Column: medi-104-e45751.nxml-Table_3-Genes

Paper: PMC12689003
